Gene lists read by software from the paper's tables and supplementary files (Rummagene). Names were converted to human gene symbols, whatever the organism studied; row order is not kept.

Genes (2043): AAMDC, AASDHPPT, AASS, ABCB4, ABCB7, ABCC12, ABCC3, ABCC4, ABCD2, ABHD12, ABHD2, ABHD4, ABI1, ABI3BP, ABL2, ABLIM1, ABTB2, ABTB3, ACAT2, ACKR3, ACP7, ACSM6, ACTBL2, ACTN4, ACVR2A, ADAM10, ADAM12, ADAM32, ADAM9, ADAMTS14, ADAMTS18, ADAMTS3, ADAMTS6, ADAMTS8, ADAMTSL1, ADAMTSL3, ADAMTSL4, ADAP1, ADCY2, ADCY9, ADD1, ADGRG6, ADGRL1, ADGRL3, ADM, ADORA3, ADRA1B, ADRA1D, ADRA2A, ADRB2, ADTRP, AFAP1, AFDN, AGA, AGAP1, AGAP3, AGBL4, AGK, AGPS, AHR, AIG1, AJUBA, AK2, AK5, AKAP10, AKAP13, AKAP5, AKAP7, AKAP9, AKIP1, AKT3, ALCAM, ALDH3B1, ALDH8A1, ALG10B, ALOX5AP, ALPK2, AMIGO2, AMOT, AMOTL1, AMOTL2, ANGPT2, ANK1, ANK2, ANK3, ANKH, ANKIB1, ANKRD1, ANKRD10, ANKRD11, ANKRD13A, ANKRD28, ANKRD30BL, ANKRD33B, ANKRD46, ANKRD50, ANKRD52, ANKRD55, ANKRD7, ANKS1A, ANKS1B, ANO4, ANO6, ANTXR2, ANXA1, ANXA2, ANXA3, ANXA5, AOPEP, AP1G1, AP3M2, AP4M1, AP4S1, APBA2, APBB2, APC, APCS, APH1B, APLN, AQP8, AQR, ARAP2, ARB2A, ARFGAP2, ARFGAP3, ARFGEF1, ARHGAP10, ARHGAP12, ARHGAP15, ARHGAP18, ARHGAP29, ARHGAP31, ARHGAP32, ARHGAP42, ARHGEF18, ARHGEF26, ARHGEF28, ARID1A, ARID1B, ARID3B, ARID5B, ARK2N, ARL15, ARL4A, ARL4C, ARL6IP6, ARMH4, ARNT2, ARPP21, ARSJ, ART1, ART4, ASAP1, ASAP2, ASB3, ASB5, ASMT, ASTN2, ATF1, ATF3, ATG5, ATL2, ATOX1, ATP10D, ATP13A2, ATP1A2, ATP23, ATP2C1, ATP4A, ATP5MC3, ATP6V1B2, ATP8B1, ATP9B, ATXN1, ATXN10, ATXN7, ATXN7L1, AUTS2, AVL9, AVPI1, AXL, AZIN2, B3GALNT2, B4GALT1, B4GALT4, BACH1, BACH2, BANP, BAZ2B, BBS10, BBS9, BCAP29, BCAR3, BCAT1, BCHE, BCKDHB, BCL10, BCL2L1, BCL6, BCOR, BDH1, BET1, BFSP1, BICC1, BICD2, BICRA, BIN2, BIRC3, BLK, BMAL2, BMP6, BMPR1B, BMS1, BMX, BNC2, BNIP3L, BOK, BRAP, BRINP1, BRWD3, BST1, BTBD9, BTF3, BTG3, C10orf90, C11orf71, C11orf87, C12orf42, C12orf75, C12orf76, C18orf63, C1QTNF7, C1orf116, C1orf185, C20orf203, C2CD3, C2CD5, C3orf52, C4orf51, C8orf34, C8orf58, C8orf89, CA10, CA11, CABCOCO1, CABIN1, CABLES1, CABYR, CACNA2D1, CACNG4, CADM1, CALD1, CALM2, CALML3, CAMK2D, CAMK2G, CAPN13, CAPZA3, CASK, CASP12, CAST, CAV2, CAVIN1, CBLC, CBLN2, CBR4, CBX5, CC2D2A, CCDC112, CCDC179, CCDC34, CCDC59, CCDC62, CCDC68, CCDC7, CCDC80, CCDC81, CCDC85C, CCDC90B, CCDC97, CCDC9B, CCN1, CCN2, CCN6, CCND1, CCND3, CCNG2, CCNY, CCZ1B, CD2, CD247, CD2AP, CD34, CD36, CD44, CD83, CDC40, CDC42EP3, CDC50A, CDCP1, CDH1, CDH13, CDH2, CDH4, CDH5, CDH6, CDH7, CDIN1, CDK14, CDK15, CDK6, CDKN3, CDR2, CDS2, CDV3, CELF2, CELF4, CEMIP2, CENPA, CENPE, CENPN, CEP112, CEP126, CEP57, CEP63, CEP85, CEP85L, CFAP20DC, CFAP69, CFAP95, CFTR, CGN, CGNL1, CHCHD3, CHCHD6, CHD6, CHD9, CHKA, CHMP5, CHMP6, CHN2, CHP1, CHRD, CHRM3, CHRNA1, CHRNA10, CHRNB3, CHST11, CHST12, CHSY1, CHSY3, CIITA, CITED2, CLASP1, CLCN3, CLDN1, CLDN23, CLDN34, CLEC16A, CLEC3B, CLIC5, CLIP2, CLIP4, CLN8, CLPTM1L, CLSTN1, CLXN, CMC1, CMIP, CMSS1, CMTM4, CMTM7, CMTM8, CNIH3, CNN3, CNOT12, CNR1, CNST, CNTRL, COA7, COG3, COG7, COL11A1, COL18A1, COL21A1, COL22A1, COL4A1, COL4A2, COL5A3, COL6A3, COL6A5, COL8A1, COL9A1, COLGALT2, COMTD1, COPS6, COQ2, CORO1C, COTL1, COX7A1, CPA1, CPA5, CPA6, CPED1, CPM, CPNE4, CPNE7, CPO, CPOX, CPQ, CREB1, CREB3, CREB5, CREBBP, CREBL2, CRHBP, CRIM1, CRNN, CRPPA, CRTAM, CRYGN, CSNK1G3, CSRP1, CTAG1B, CTAGE1, CTHRC1, CTIF, CTLA4, CTNNA2, CTNNA3, CTNND1, CTNND2, CTSL, CTTNBP2NL, CUBN, CUEDC1, CUL1, CUL4B, CXCL13, CXCL8, CYP24A1, CYTH3, DAAM1, DAB1, DAB2, DACH1, DACT1, DAGLB, DAOA, DAP, DAPK3, DCAF12L1, DCAF17, DCBLD2, DCC, DCLK1, DCLK2, DCP2, DCT, DDAH1, DDHD1, DDX20, DDX47, DDX52, DEFB115, DEK, DENND1A, DENND1B, DENND2A, DENND2B, DENND3, DENND5B, DERA, DERL1, DESI2, DHX15, DIABLO, DIAPH3, DIO2, DIP2B, DIRAS3, DIS3L2, DIXDC1, DKK1, DKK3, DLG1, DLG2, DLG5, DMD, DNAH5, DNAH7, DNAJC1, DNAJC11, DNAJC6, DNM3, DNMBP, DOCK1, DOCK10, DOCK2, DOCK5, DPF1, DPF3, DPP4, DPP6, DPYSL2, DRAM1, DRD2, DSEL, DSG1, DST, DSTYK, DTWD1, DUSP14, DYM, DYNC1H1, DYNC2LI1, EAPP, EBF1, EBNA1BP2, ECHDC1, ECT2, EDIL3, EDN1, EEF1E1, EFCAB11, EFCAB13, EFCAB5, EFHB, EFHC1, EFNA5, EGF, EGFLAM, EGFR, EGLN1, EGLN3, EHBP1, EHD4, EHF, EIF2AK1, EIF3F, EIF4E2, EIF4G3, ELAPOR1, ELAVL1, ELAVL2, ELFN2, ELL, ELOC, ELP2, EMB, EML1, EML2, EMP1, EN1, ENAH, ENDOU, ENPEP, ENSA, ENTPD4, ENTPD7, EP400, EPAS1, EPB41L5, EPDR1, EPGN, EPHA2, EPHA3, EPHA4, EPHA5, EPHA7, EPHX4, EPN2, EPS15, EPS15L1, EPS8, EPYC, ERBIN, ERC2, ERCC2, ERG, ERI3, ERICH3, ERRFI1, ESRP2, ESX1, ETAA1, ETNK1, ETS1, ETV1, ETV6, ETV7, EVI2A, EVL, EXOC4, EXOC6, EXOC6B, EXOSC9, EXPH5, EXT1, F2RL1, F3, FAHD2A, FAM107A, FAM114A2, FAM124B, FAM133B, FAM135B, FAM13C, FAM168A, FAM180A, FAM186A, FAM20C, FAM3C, FAM50B, FAM76B, FANCC, FANCM, FANK1, FARP1, FASLG, FAT1, FAT3, FAT4, FBXO25, FBXW7, FCHO2, FEM1C, FER1L6, FEZ2, FGD3, FGF1, FGF14, FGF2, FGFR3, FH, FHAD1, FHDC1, FHIP1A, FHIP2A, FHL1, FHL2, FIBCD1, FIG4, FIGN, FILIP1, FJX1, FLG, FLNB, FLRT3, FMNL2, FMO1, FNBP1, FNDC3B, FNDC9, FNIP1, FNIP2, FOLR3, FOXB1, FOXC1, FOXD4L5, FOXE1, FOXI1, FOXL1, FOXN3, FRMD3, FRMD4A, FRMD5, FRMD6, FRMPD4, FRS2, FRYL, FSCN1, FSHR, FSIP1, FSIP2, FST, FSTL5, FTO, FTSJ1, FUT8, FYCO1, FZD2, GAB2, GABRG3, GAD1, GADD45B, GADL1, GALNT10, GALNT15, GALNT17, GALNT2, GALNT5, GALNT7, GALNTL6, GAP43, GARIN2, GARRE1, GASK1B, GATA3, GATA6, GBA3, GBE1, GBX2, GCK, GDNF, GFRA1, GGH, GGTA1, GIT2, GJA1, GJA10, GLCCI1, GLDC, GLI2, GLIPR2, GLIS3, GLRB, GLRX, GLS, GNA12, GNA14, GNAL, GNAQ, GNB5, GNE, GNL2, GOLGA4, GOLGA7, GOLIM4, GOLPH3, GOPC, GPATCH2, GPC4, GPC6, GPD2, GPN1, GPR151, GPR171, GPR21, GPR22, GPR45, GPR87, GRB14, GREB1L, GREM1, GRHL2, GRHL3, GRIA1, GRID2, GRIK2, GRIK4, GRIN3A, GRIP1, GRK3, GRM7, GRPR, GSDMC, GSG1, GSTM4, GTF2H5, GTPBP4, GUCA2A, GULP1, H1-2, H2AC4, HAND2, HAO1, HAPSTR1, HAS2, HAUS7, HCAR2, HCCS, HCN1, HCN2, HDAC2, HDAC9, HDGFL1, HEATR1, HECTD1, HECTD4, HECW2, HEG1, HERC3, HEXB, HHAT, HIPK2, HIVEP2, HIVEP3, HJV, HKDC1, HLA-DRB5, HMCN1, HMGA2, HMHB1, HMOX2, HNMT, HOPX, HOXB1, HPCAL1, HPS1, HPS5, HPX, HS1BP3, HS3ST2, HS3ST3A1, HS6ST1, HSD17B3, HSF2BP, HSPA5, HTR1B, HTR1D, HTR2A, HYI, IBTK, ICE1, IFFO2, IFIT3, IFNG, IGF1, IGF2BP2, IGF2BP3, IGFBP3, IGFL3, IGSF10, IGSF23, IL12A, IL15, IL18, IL1R1, IL24, IL7R, ILDR2, INPP4A, INPP4B, INPP5A, INSIG1, INSYN2B, INTS13, INTS14, IPCEF1, IPMK, IPO8, IQCJ-SCHIP1, IQGAP2, IRF1, IRF2BP2, IRS2, IRS4, IRX1, IRX3, ITGA2, ITGAV, ITGB1, ITGB2, ITGB5, ITGB6, ITGB8, ITGBL1, ITK, ITPR2, ITSN1, IWS1, JADE1, JADE3, JAG1, JAK1, JAKMIP2, JARID2, JCAD, JMJD4, JPH2, KATNAL1, KCMF1, KCNA4, KCNE4, KCNG2, KCNH1, KCNH5, KCNIP1, KCNIP3, KCNIP4, KCNJ12, KCNJ16, KCNJ2, KCNJ6, KCNMA1, KCNMB3, KCNMB4, KCNS3, KCNT2, KCNU1, KCNV1, KCTD1, KCTD16, KCTD4, KDM4C, KDM5C, KDR, KHDRBS2, KHDRBS3, KIAA0753, KIAA0825, KIAA1217, KIAA1328, KIAA1549L, KIAA1958, KICS2, KIF13A, KIF13B, KIF25, KIF2B, KIF5C, KLF12, KLF2, KLF5, KLF6, KLF7, KLHL38, KLHL5, KMT2E, KRABD3, KRABD4, KRCC1, KRT86, KRTAP2-3, KSR1, KTN1, LACTB, LAMA4, LAMB1, LAMC1, LANCL1, LAPTM4A, LARP1B, LASP1, LATS2, LAYN, LBH, LCA5, LCOR, LCORL, LDLR, LDLRAD3, LEPROT, LETM2, LGALS9, LGALSL, LGR5, LHCGR, LHFPL1, LHFPL6, LHX2, LIF, LIMA1, LIMCH1, LIMD1, LIMS1, LIPC, LLPH, LMNTD1, LMOD2, LNPEP, LNPK, LOC728392, LPCAT2, LPIN1, LPL, LPP, LRATD2, LRIG1, LRIG2, LRIG3, LRMDA, LRP1B, LRRC17, LRRC20, LRRC4C, LRRC69, LRRC8D, LRRCC1, LRRFIP1, LRRN3, LRRTM3, LRSAM1, LRTM1, LSM3, LSM6, LTBP2, LUM, LURAP1L, LUZP2, LY9, LYPD6, LYPLAL1, LYRM1, MACC1, MACF1, MACROD2, MAD1L1, MAD2L1, MAEA, MAF, MAFK, MAGEB17, MAGEB2, MAGOHB, MAMDC2, MAML3, MAN2A1, MAP2, MAP2K6, MAP3K1, MAP3K14, MAP3K20, MAP3K5, MAP3K7, MAP3K7CL, MAP4, MAP4K4, MAP4K5, MAPK10, MAPK4, MAPK9, MAPKAP1, MAPRE2, MAPRE3, MARCKS, MAST2, MAST4, MATCAP2, MB, MB21D2, MBL2, MBNL2, MCF2L2, MCMBP, MCUR1, MDFIC, MDH1, ME3, MEAK7, MECOM, MED12L, MED15, MED27, MEF2C, MEGF10, MEGF9, MEIS1, MEIS2, METRNL, METTL15, METTL27, METTL8, MFSD2B, MGAT4C, MGAT5, MGLL, MICAL2, MICAL3, MICALL1, MICU2, MID1, MIMS1, MINAR1, MITF, MKLN1, MLLT3, MLPH, MMADHC, MMP10, MMP20, MN1, MNAT1, MOCS3, MPDZ, MRPL33, MRPL45, MRPS22, MRPS25, MRTFA, MRTFB, MSI1, MSL2, MSRB3, MTAP, MTBP, MTCL1, MTDH, MTHFD1L, MTHFD2L, MTMR10, MTMR2, MTX3, MYBPHL, MYEOV, MYF6, MYH10, MYH9, MYL1, MYL12B, MYL2, MYLK, MYO10, MYO16, MYO1E, MYOF, MYOM3, MYPN, MYZAP, N4BP1, NAA20, NAALADL2, NABP1, NAV2, NAV3, NBPF10, NBPF20, NBPF6, NBPF9, NCAM1, NCOA3, NCOA7, NDFIP1, NDFIP2, NDST1, NDST4, NDUFA12, NDUFB5, NDUFV2, NEBL, NEDD1, NEDD4L, NEDD9, NEFM, NEGR1, NEK10, NEK11, NEK6, NEK8, NEUROD1, NF1, NF2, NFATC3, NFE2L3, NFIB, NFKB1, NFKBIZ, NFX1, NHS, NHSL1, NIBAN2, NID2, NINJ2, NIPAL3, NKIRAS1, NKX2-4, NKX2-6, NKX6-3, NLGN4X, NLN, NMBR, NMD3, NMNAT2, NMT2, NNMT, NOAZFP, NOCT, NOG, NOL6, NOTCH2, NOVA1, NOX3, NPAS2, NPAS3, NPHP3, NPIPA3, NPIPB13, NPIPB3, NPIPB5, NPL, NPPB, NR1I2, NR3C1, NR3C2, NR6A1, NRCAM, NRG1, NRG3, NRIP1, NRP1, NRXN1, NRXN3, NSFL1C, NSMAF, NSUN6, NT5DC3, NT5E, NTM, NTPCR, NTRK2, NUAK1, NUAK2, NUBPL, NUDT12, NUP210, NUP93, NXN, NXPH2, OGFRL1, OLA1, OR10V1, OR11H12, OR4C46, OR8D1, ORMDL3, OSBPL11, OSBPL3, OSBPL9, OSER1, OSGIN2, OSMR, OSTC, OSTF1, OTOGL, OTOL1, OXR1, P2RX4, P2RX7, P3H2, PACRG, PACS1, PADI2, PAG1, PALLD, PALM2AKAP2, PALMD, PAN3, PAQR8, PARD3, PARD3B, PARD6B, PARVA, PATJ, PAX8, PBRM1, PCDH10, PCDH17, PCID2, PCLO, PCNX1, PCSK1, PCSK2, PCSK5, PCTP, PDCD1LG2, PDE10A, PDE1A, PDE1C, PDE3A, PDE4B, PDE4D, PDE4DIP, PDE7A, PDE7B, PDE8B, PDE9A, PDGFB, PDGFC, PDGFD, PDGFRA, PDHB, PDSS1, PDXK, PEAK1, PEPD, PEX3, PFDN1, PFKP, PGAP1, PGBD4, PGCKA1, PGGT1B, PGRMC2, PHACTR1, PHACTR4, PHAF1, PHF10, PHF20, PHKA2, PHLDB2, PHLPP1, PHLPP2, PHYHD1, PICALM, PIGN, PIK3C2A, PIK3C3, PIK3CG, PIM1, PIP4K2A, PIPOX, PITRM1, PKD1L2, PKD2L2, PLAAT1, PLAU, PLBD1, PLCB1, PLCB4, PLCE1, PLCXD3, PLD1, PLD5, PLEC, PLEKHA5, PLEKHA7, PLEKHG1, PLEKHG2, PLEKHG7, PLEKHO1, PLET1, PLK2, PLK4, PLSCR5, PLXNA2, PLXNA4, PLXNC1, PMFBP1, PMS1, PNMA2, POGK, POLK, POLR3B, PON1, POPDC3, PORCN, POSTN, POTEA, POU1F1, POU3F2, POU3F4, POU4F3, POU5F1B, PPARD, PPARGC1A, PPFIA2, PPFIBP1, PPM1D, PPP1R12A, PPP1R17, PPP1R2C, PPP1R3C, PPP1R9A, PPP2R2B, PPP2R3A, PPP4R1, PPP6R3, PRAG1, PRCP, PREP, PREX1, PRICKLE1, PRICKLE2, PRIM2, PRIMPOL, PRKAB2, PRKACB, PRKAG2, PRKCA, PRKCB, PRKCE, PRKCZ, PRKRIP1, PRL, PRMT8, PRNP, PRR16, PRR5L, PRSS23, PRSS38, PRSS48, PRTG, PRUNE2, PSAP, PSD3, PSEN1, PSEN2, PSMB2, PSMG2, PSTK, PTBP1, PTBP2, PTBP3, PTCD3, PTGER4, PTHLH, PTK2, PTN, PTPDC1, PTPN1, PTPN14, PTPRB, PTPRC, PTPRD, PTPRG, PTPRK, PTPRR, PTRH2, PTS, PTTG1IP, PTX3, PUM3, PWWP2A, PXDC1, PXN, PYDC2, PYGL, PYROXD1, QDPR, QKI, QTMAN, RAB10, RAB11FIP1, RAB30, RAB3IP, RAB42, RABGAP1L, RAD18, RAD23B, RAD51B, RAF1, RAI14, RALGAPA2, RALY, RANBP3L, RANGAP1, RAP1A, RAP1B, RAPGEF1, RAPGEF2, RAPGEF4, RARB, RARS1, RASA2, RASAL2, RASEF, RASGRP3, RASSF2, RASSF6, RASSF8, RBBP5, RBBP8, RBKS, RBM19, RBM20, RBMS3, RBPJ, RC3H1, RCN1, RDH14, RDX, RECK, REEP3, RERE, RFC3, RFLNA, RFPL4B, RGMB, RGPD1, RGS1, RGS3, RGS4, RGS6, RGS9, RHOBTB1, RHOBTB3, RHOJ, RIMKLB, RIOK2, RIPK2, RIPOR2, RLBP1, RLN2, RMND5A, RMP64, RND3, RNF11, RNF113B, RNF130, RNF144A, RNF145, RNF169, RNF181, RNF19A, RNF19B, RNF20, RNF216, RNF220, RNF24, RNF43, RNLS, ROBO1, RORA, RORB, RP9, RPEL1, RPH3A, RPL22L1, RPN2, RPS14, RPS27, RPS27A, RPS29, RPTOR, RRAS, RRAS2, RSRC2, RTN4, RUFY4, RUNX1, RUNX2, RUSC2, RWDD1, RYBP, RYR2, RYR3, S100A10, SAE1, SALL1, SAMD13, SAMD4A, SAMD9, SATB2, SBF2, SCD5, SCHIP1, SCIN, SCN8A, SCNN1B, SCTR, SDC2, SDK1, SEC11C, SEC14L1, SEC22B, SEL1L, SEL1L3, SEMA3A, SEMA3C, SEMA3D, SEMA3E, SEMA6A, SEMA7A, SEPTIN11, SERPINB1, SERPINE1, SESN3, SETBP1, SFMBT2, SFRP1, SFRP4, SFXN5, SGK1, SGMS1, SGMS2, SGO1, SH3BP4, SH3BP5, SH3KBP1, SH3RF1, SH3RF2, SH3TC2, SHB, SHISA9, SHROOM3, SIAH3, SIGLEC15, SIK2, SIL1, SIPA1L2, SIPA1L3, SKAP1, SLC12A8, SLC16A7, SLC17A5, SLC1A3, SLC1A7, SLC20A2, SLC22A16, SLC22A23, SLC24A1, SLC24A2, SLC25A18, SLC25A25, SLC25A26, SLC25A51, SLC26A9, SLC27A2, SLC2A12, SLC2A3, SLC2A8, SLC35F1, SLC35F4, SLC35F6, SLC38A1, SLC38A11, SLC38A2, SLC39A10, SLC39A11, SLC3A1, SLC44A1, SLC44A3, SLC45A1, SLC4A2, SLC4A3, SLC4A7, SLC7A5, SLC8A1, SLFN12, SLIT2, SLIT3, SLITRK5, SLX9, SMAD2, SMAD3, SMAD6, SMAD7, SMARCA1, SMARCAL1, SMIM21, SMNDC1, SMS, SMURF2, SMYD2, SMYD3, SNCA, SND1, SNTB1, SNTG1, SNTN, SNU13, SNX13, SNX16, SNX18, SNX19, SNX24, SNX25, SNX8, SOCS2, SOCS3, SOCS6, SORBS1, SORBS2, SOS2, SOST, SOWAHC, SOX11, SOX2, SOX21, SOX5, SOX9, SPAG7, SPAG9, SPART, SPATA13, SPATA31D1, SPATS2L, SPCS3, SPECC1L, SPIDR, SPIN1, SPIN4, SPOPL, SPP2, SPRY1, SPRY2, SPRY4, SPTAN1, SPTBN1, SPTBN5, SPTLC2, SRFBP1, SRGAP2, SRGAP2C, SRPX, SRSF3, SRSF7, SSBP2, SSH1, SSUH2, ST3GAL1, ST3GAL3, ST3GAL5, ST6GALNAC5, STAB2, STAC, STAC2, STAT5A, STC1, STING1, STK10, STK17A, STK3, STK31, STK32A, STK32B, STK38, STK4, STMP1, STON2, STPG4, STRADB, STT3B, STX11, STX17, SUB1, SUCLG2, SUGCT, SULF1, SULF2, SULT1A1, SULT1C4, SUPT7L, SUSD1, SVIL, SYN3, SYNDIG1, SYNE1, SYNJ2, SYNM, SYNPO, SYT1, SYT14, SYT17, SYTL2, TAB3, TADA1, TAGLN2, TANC1, TAPT1, TARS3, TAS2R16, TASP1, TATDN1, TBC1D10B, TBC1D12, TBC1D2, TBC1D22A, TBC1D23, TBC1D2B, TBC1D4, TBC1D7, TBC1D8, TBCE, TBK1, TBX18, TBX19, TBX3, TCEA1, TCF4, TCF7L2, TCIM, TEAD1, TECPR1, TEKT3, TENM2, TENM3, TENT5A, TES, TET2, TEX2, TFAM, TFAP2C, TFDP2, TGFBR2, TGFBR3, TGM2, THADA, THAP2, THBS1, THRB, THSD4, THUMPD2, TIAM1, TIAM2, TIGD6, TJP1, TK2, TLE1, TLE4, TLR4, TLR5, TM4SF1, TM4SF18, TM4SF4, TM9SF3, TMC1, TMCC1, TMCC2, TMCO2, TMCO4, TMCO5A, TMED10, TMEFF2, TMEM106B, TMEM123, TMEM130, TMEM14B, TMEM158, TMEM170B, TMEM174, TMEM178A, TMEM185A, TMEM200A, TMEM212, TMEM217, TMEM232, TMEM260, TMEM265, TMEM38B, TMEM45A, TMEM45B, TMEM52B, TMEM53, TMEM61, TMEM64, TMEM65, TMEM91, TMOD3, TMPRSS5, TMSB10, TMSB15B, TMTC2, TMTC4, TMX3, TNC, TNFAIP1, TNFAIP8, TNFRSF19, TNFSF18, TNNC1, TNP1, TNRC6A, TNS3, TOM1L2, TOP1, TOX, TPBG, TPCN2, TPD52L1, TPGS2, TPM1, TPRA1, TPTE, TRAPPC9, TRIB1, TRIB2, TRIM22, TRIM25, TRIM33, TRIM37, TRIM42, TRIM43, TRIM45, TRIM48, TRIM49B, TRIM5, TRIO, TRNP1, TRPC3, TRPM3, TRPS1, TSC22D2, TSEN15, TSPAN12, TSPAN2, TSPAN5, TSPAN8, TSPYL6, TTBK2, TTC32, TTC7A, TTC7B, TTLL5, TUFT1, TULP4, TUNAR, TUSC3, TXK, TXN2, TXNDC16, TXNDC2, TXNRD1, TXNRD2, UACA, UAP1, UBAC2, UBAP2, UBASH3B, UBE2D3, UBE2E1, UBE2E3, UBE2G2, UBE2H, UBE2J2, UBE3A, UBE3D, UBE4B, UBR4, UBXN4, UBXN7, UGP2, ULK4, UMODL1, UNC45B, UNC5C, UNC5CL, UQCC1, UQCC5, UQCRHL, URB2, USP12, USP18, USP25, USP39, USP47, USP48, USP54, USP6NL, UTRN, UTS2B, UVRAG, UXS1, VAMP5, VANGL1, VAV3, VCAM1, VCL, VEGFC, VGLL2, VGLL3, VGLL4, VIT, VMP1, VNN2, VOPP1, VPS13B, VPS50, VPS53, VSIR, VSTM2L, VWCE, VXN, WDR19, WDR48, WEE1, WFDC3, WNT2B, WNT3, WWC1, WWC2, WWC3, WWP2, WWTR1, XIRP2, XKR6, XPA, XPO6, XRCC4, XXYLT1, YAP1, YWHAE, ZBED1, ZBED11, ZBTB18, ZBTB20, ZBTB38, ZBTB5, ZC3H12B, ZCCHC14, ZCCHC4, ZCCHC8, ZEB2, ZFAND3, ZFAT, ZFHX3, ZFHX4, ZFP36L1, ZFP36L2, ZFP64, ZG16B, ZHX2, ZIC4, ZMAT4, ZMIZ1, ZMIZ2, ZMYND8, ZNF143, ZNF184, ZNF25, ZNF254, ZNF280D, ZNF283, ZNF362, ZNF365, ZNF366, ZNF404, ZNF407, ZNF431, ZNF438, ZNF462, ZNF469, ZNF473, ZNF502, ZNF507, ZNF516, ZNF521, ZNF552, ZNF562, ZNF582, ZNF608, ZNF621, ZNF628, ZNF648, ZNF655, ZNF658, ZNF675, ZNF699, ZNF703, ZNF706, ZNF714, ZNF716, ZNF789, ZNF792, ZNF860, ZNF862, ZNF92, ZP3, ZPLD1, ZSCAN5A, ZSWIM6, ZZZ3
Column: supp_gad.338681.120_Supplemental_Table_S3.xlsx-S3L_Peaks_2SA-YAP1_TEAD4-Unnamed_11
Caption: Supplemental Material

Paper: PMC7397849 (part 7 of 10)
